Paper: PMC3588051
Gene lists read by software from the paper's tables and supplementary files (Rummagene). Names were converted to human gene symbols, whatever the organism studied; row order is not kept.

Column: ijms-14-03440.nxml--Protein_symbol
Caption: group. Among them, a major group of 16 proteins were oxidative stress regulatory proteins (**Table 2**)  Protein spots searched by MASCOT software in databaseCATCTSDEZRGSRGSTA1GSTA2GSTP1IDH1SERPINB1PPIAPRDX1PRDX5PRDX2ARHGDIBTXN
Genes (15): ARHGDIB, CAT, CTSD, EZR, GSR, GSTA1, GSTA2, GSTP1, IDH1, PPIA, PRDX1, PRDX2, PRDX5, SERPINB1, TXN
